Paper: PMC11732490 (part 1 of 3)
Gene lists read by software from the paper's tables and supplementary files (Rummagene). Names were converted to human gene symbols, whatever the organism studied; row order is not kept.

Column: mmc4.xlsx-G1_MLN8237-GENE
Genes (152): DHX58 FAM193B XRCC6 ALS2 ANKMY1 CDK7 FBF1 MROH6 ZNF747 PLEKHH1 APOLD1 GRAMD1C ARPC3 MIX23 BRD7 ZBTB14 OOEP MEGF6 GPR135 IQCK CRYBG3 ZNF654 KIAA1958 STOML1 METTL21A PRKCD RPS3A ZNF320 OSBPL6 FAM219A SORBS2 ANKRD13D SLC66A1 ZNF556 PRMT5 ZFHX3 ZNF81 CDC42 FAXC TRERF1 WDR35 TMEM59L PLA2G3 TMEM218 MECR NADK2 POLR2H MAPK8IP3 TTC23 ADARB1 POLM RASA4 DTWD1 GUCY1A2 CLK4 ACCS KREMEN1 ZKSCAN4 CCDC163 STRA6 RBPMS HES2 IL15 NINL CDK12 IFNGR1 TTLL11 LMBR1L ZFP41 FOCAD PRPF40B PPP3CB TLE1 HDAC6 SECISBP2 ZSCAN5A CASP10 SLC24A1 ZSCAN32 CALR FANCA RPS6 ZGRF1 TMC5 PHF20L1 TRABD2B SUMO1 NEBL ZNF26 ZCWPW1 CELSR3 ADAMTSL5 PLEKHG2 ATG2A USP49 SH2B3 ZBTB48 ZNF438 NACA ADGRD1 NDUFV3 WDR27 GAREM1 ZNF566 U2AF1L4 SFI1 TPCN2 CLK1 RGS12 GRAMD2A SLC25A45 XRRA1 ATG2B SYNRG CEP192 ZNF343 GABRE GREB1L LSM12 ITSN2 HOXB6 SUFU PAQR6 PXK DST SPINK13 BICRAL FAM76A TPM3 OBSCN RTN2 DET1 FBXO25 PPP1R12C LIME1 USP45 BBS9 ASIC3 NHSL1 ANP32B KLHL17 CRTC1 ZNF273 SLC12A3 ZNF311 ACTMAP EYA4 EXD3 PDE4DIP PHACTR4 RAP1GAP2 TRIM68

Column: mmc4.xlsx-G2_MLN8237-GENE
Genes (153): ZNF774 TRIM5 RPS25 RSRP1 ZNF140 ZNF248 ADAMTS10 AIDA KIF13B SNX21 ZNF425 H3-3A ANKRD29 EEF1A1 GALK2 ARHGEF3 SERGEF FAM219A RCC1 HMGB1 ZNF354B NAIP TRAF2 FAM111A HCN3 TRERF1 UBE2D3 SPIN3 SLC47A1 ANKS6 ZNF189 TLR4 TASP1 STK36 KLHL5 CELSR3 POLR2H IL11RA RHBDL1 ZNF619 D2HGDH PCNX2 LTB4R2 PAX6 KANTR KIF3A NNMT ZNF12 KIAA0319 PPP1R12B LRP8 KLC4 MIPOL1 COL4A4 POLRMT SLC2A13 ZKSCAN3 TPCN2 SNX6 BAG4 ZNF446 SLC25A35 ZNF695 PTCH1 METTL25 LIN7B PBX4 FYTTD1 CUX1 CALHM2 MEGF6 MTRF1 SLC67A2 SHOC1 FOCAD BTBD16 DMTN CLCN6 HCST PIDD1 ADGRE2 IL6ST CDK12 ZNF687 FDPS XRRA1 LIMK2 CARD8 OFD1 LRRC20 C21orf58 ACOX3 ZNF283 APOLD1 SP140L TSEN15 EME2 MYO18A INSR ZNF79 ANXA8 ZNF440 STRA6 ELL3 RAP1GAP2 PGAP3 PFKM FAM89B ADGRF4 ZMYM5 LGALS8 DEPDC5 POLM ZNF783 EFCAB13 CORO6 ZNF326 PIH1D1 PAPLN STT3A DMAC1 MYH10 CTDNEP1 DGKE SDCCAG8 WDR27 SLC12A3 SETD4 OPLAH KIZ KATNAL2 LAT IMMP1L SULT1A1 IMPACT NDUFAF6 MSANTD4 PCM1 SCAI UBXN11 ZNF91 NINL PPL IL17RB NPHP3 BCLAF3 ZSCAN30 ZCWPW1 MARCHF2 SS18L2 COL16A1 MFSD2A KDM8

Column: mmc4.xlsx-M_MLN8237-GENE
Genes (185): SLC2A13 CARD9 FAM13A IFT140 PPP1R9A GALK2 FOXP1 WHRN ZNF761 ATP8B4 SCARB1 ZNF778 SPTLC3 MAST4 PLA2G6 RANBP17 FAM76A TPM3 SUMO1 ZNF780B C21orf58 AAK1 CCDC78 AGER LTBP4 ELL2 UNKL ZBTB37 CALML4 OFD1 OGDHL ZNF283 LRTOMT ACAP3 U2AF1L4 LRRC37B POMT1 POMGNT1 ZMAT3 TMEM102 PEAK1 ZNF12 PIDD1 ENO1 CYP20A1 ACOX3 NPAS1 ZNF354B ZNF30 PCGF2 FAM222B CSPP1 PTMA SARM1 WDR27 VIM CCDC180 CEP162 TIMCC CATSPER2 ASB1 AGO3 VPS13B NAPEPLD ELMO2 NEK8 SLC12A3 MEGF6 DAPK2 CSMD1 TIMM44 RSF1 RAP1GAP2 XPOT ZNF512B ZCWPW1 NRG4 KCNC4 KATNAL2 ACO2 NDUFV3 HAGHL RPS25 RAP1A EGFL8 TBC1D3I RPL37 TULP3 COX18 NUDT17 AFG1L GANC TEAD2 ESAM BBS9 PAQR6 BCAS3 ZNF655 TRERF1 SNED1 PRELID3A CPEB1 PTGES3L DPY19L4 H3-3A ARMC6 REPS2 AMZ2 ARHGEF11 ZNF383 ADPRM BICRAL AHDC1 TRIM66 DNAJB6 ATP2A1 STOML1 POLR2J TPCN2 ZNF2 CCDC9B ABRAXAS1 MTHFD2L RNF207 METTL18 CEACAM19 LAT PMEPA1 ITSN2 CFAP45 SCMH1 COL25A1 PRELID1 RPGR ADAMTS10 METTL21A VEPH1 ZER1 CCHCR1 DNAH1 GAPDH DLX1 ANXA8 RPL4 DZIP1L HECTD4 MUC16 DENND4C FOXP2 ATG2B SPIN2B GLB1L NUBP2 ZNF623 ATRX IMMP1L ANKRD33B FAM227A IL18BP SCRN3 ZNF691 LRP1B ZNF250 THBS3 MYEOV NPHP4 ZNF224 PNPLA6 CROCC SCNN1A PTPRU PPM1K RCAN3 XRRA1 TTC23 VDAC2 HEXD FBXO31 CHRND MTCP1 EZH1 IFT172 CCDC163 ZNF532 DEPDC5

Column: mmc5.xlsx-Filtered-adjP0_05_FC0_5-Row-names
Genes (41): CRLF2 H2BC8 CCN2 STAC2 HES1 CCL5 PDCD1LG2 COL17A1 SCHIP1 NAV3 IFIT2 ANKRD1 IL7R MEOX1 H2BC21 MYEOV PLCXD2 RHEBL1 ARRDC3 COL5A3 IL6 PIF1 NT5E H2BC11 SLC7A11 HAS2 H1-0 FCMR KCNJ12 H4C8 H2BC5 SPOCD1 NOS1AP AREG CD180 H2BC4 ETV5 CREBRF H2AC6 ETV4 MYT1L

Column: mmc5.xlsx-Filtered-adjP0_05_FC0_5-Symbol
Genes (39): H2BC21 COL17A1 PLCXD2 PDCD1LG2 IL6 COL5A3 H2AC6 FCMR PIF1 ANKRD1 CRLF2 KCNJ12 NAV3 MEOX1 SLC7A11 CREBRF RHEBL1 ARRDC3 STAC2 MYEOV CD180 IFIT2 ETV5 CCL5 H4C8 IL7R MYT1L H2BC5 SPOCD1 CCN2 NT5E NOS1AP ETV4 AREG H1-0 HAS2 HES1 H2BC11 SCHIP1

Column: mmc6.xlsx-G1_vs_G2-GENE
Genes (427): TRIM11 CASP9 TMEM107 DCAF4 NPHP4 CCDC57 POLL LIMK2 HAUS1 SLC2A13 CES3 PLSCR4 ZBTB24 PKP4 MAGIX ZNF35 ZSCAN5A ZNF774 MOK ANP32B XRRA1 BICRAL ZXDC ZMYM5 VPS13B LSM12 ARHGEF16 TLE2 FANK1 CHRNA9 ZGRF1 SLC26A11 MAPK15 NABP1 VPS54 DYRK2 SLC27A3 CYP2R1 ZNF205 ZNF207 CCDC120 ADAMTSL5 ROM1 CARD14 OFD1 PGAP1 ZNF611 RABL6 DRG2 PDZD7 MRTFA ULK4 ATF1 CENPC SHROOM1 SETD5 PRDM15 KIF27 OPLAH ADGRA2 POR ZNF248 RPS3A CREM ZNF142 PAQR5 RPL30 TTC23 MAMDC4 DZIP1L ASH2L BBS10 TIRAP CLK1 SNX5 KHDC4 ACBD4 DHX58 SVIL ANKMY1 HERC2 MCIDAS SH2D6 TBL1X KLHL13 ARHGEF3 EME2 RRP8 SETD7 INPP5E USP40 EYA4 NDUFC1 GDPD5 NAV1 IQSEC2 ARFGAP2 WFS1 PRKRIP1 ADCY7 KIF16B RPL4 ATG2A R3HCC1L KANK2 STOX2 ST6GALNAC6 ZFP41 DNA2 ZNF639 CELSR3 OBSCN LRRFIP1 SP140L IDUA KANTR RAPGEF1 DCLRE1B PABIR3 TCTN1 TMEM201 TPCN2 LIN7B SLC25A45 SYTL4 ZNF783 PIF1 STOML1 NFYA PPP1R13B EPB41L1 KLHL17 IQGAP3 ZNF202 CLCN6 MROH6 IKBKB TASP1 SRPK2 CDC42 KAZALD1 CLK2 ARVCF TMEM129 CUL9 SSH2 SYCP2 KRIT1 SGSH CDK5RAP2 SLC12A3 C21orf58 RPS6 MED15 RNF144B AFMID PPP1R3E ATXN2 WDR3 RNF207 BRME1 MAMLD1 FANCM PLEKHA6 LRP8 HDAC11 PPM1M PPARA SHOC1 CDK3 SFI1 WDR27 TOX2 RHBDD1 BICDL1 LMNTD2 PGPEP1 TEP1 SLC22A15 HSF4 ZSCAN31 ANKRD12 UNK ME3 STRADA CIT FANCE ADGRD1 SREBF1 RIMKLB VIPR2 CROCC RWDD3 TBCEL LZTS3 RBM10 RRP7A ARHGEF40 TOMM40 NAV2 ZFAND1 FAM13A TRNT1 RAP1GAP ZNF236 NADK XKR8 GLB1L DGKQ FOCAD NAIP LCORL RIMS1 PPP1R12C PDE9A MAT2A CENPE UBOX5 HIPK3 DHDDS ATG16L2 LRRC37B PHYKPL FBXO41 PYROXD2 CFL1 ZNF75D PI4KB ST3GAL2 ZNF789 SS18L2 KLC4 GPR157 BECN1 ZNF155 XRCC6 GSN ZNF529 SMARCD1 ESYT3 MLH3 TFR2 ZC3H4 WNK2 DEPDC5 DCAF11 SLC48A1 RUNDC1 MVK KRT8 PPP1R35 PXYLP1 POU6F1 ZNF714 PDE10A HUWE1 GPATCH2 HDAC6 FAM13B PRKAG2 EP400 TPM3 ZNF343 CPNE7 ZNF654 ABCA7 TIMCC ZNF721 PDXDC1 P4HA3 ZNF484 FBXO42 PTMA ADAMTS10 PRCP CASD1 ZNF17 RBPMS GLI4 RPS25 TANGO2 MUC16 ZNF26 ADARB2 MRNIP CEP44 ANKRD29 CLEC16A RASA4 TUBGCP6 PLEKHG5 KCNC4 CTNNBIP1 FBXO4 LIMS2 RAB11FIP3 MGAT5B SLC66A2 STX16 ZNF618 ACOT11 ATE1 NXPE3 GGA1 ANKS3 RCCD1 JADE2 EXD3 CLK4 MATCAP1 ACOX3 WHRN PTRH1 COL25A1 PARPBP EGF NGLY1 ADA CTBP2 PSTK HOGA1 HEXIM2 PRMT5 RPTOR SH3D19 DKK1 ZNF706 ASB1 RUSC1 DAGLA MUC1 JOSD1 PTK2 HEG1 PPM1K NAPEPLD IL17RE PSMB5 ZNF138 CDK7 MIPOL1 IL15RA STRA6 TLN2 BNC2 MAFG GPR161 HEXD ASXL1 AIG1 ZNF821 PAPLN EFCAB5 ALS2CL TM4SF19 CC2D2A BIRC2 DNASE1 ICAM5 ZDHHC23 RGS12 UBE2D3 DEDD2 PRELID1 FLOT1 MRPL3 NR2C2AP CDKAL1 ZSCAN21 ZSCAN32 ZFTA CFAP410 ECT2 GREB1L FIGNL1 MORN1 SGO1 TXLNG ANKS6 AOC2 SLC2A8 GPR153 ANAPC10 ZBTB46 PFKM RHBDL1 DRC4 ZNF311 SUPT20H COL7A1 LTB4R2 SLC24A1 SREK1 GATD1 HR MAP3K15 IL7R ADARB1 TJP2 NDOR1 WDR90 CREB3L1 SUFU ZSCAN20 ADCK1 HPS1 PGGHG KREMEN2 SYPL2 ZNF283 LDHA COBL FDPS KLHL35 ANKRD13D WBP1 IQCK GIGYF1 MPP3 OTUD3 ZNF562 MGRN1 USP45 RBFOX2 SFXN5 ARHGAP23 NAPB

Column: mmc6.xlsx-G2_vs_M-GENE
Genes (468): ZNF140 RASA4 GPATCH8 MECOM KAT6B DCAF17 RCBTB1 SETDB2 LMNTD2 ZNF236 CDK12 KHDC4 MSLN DLG4 SCML1 MBNL2 BCAS3 ZCCHC4 CHKA CHTF18 PRP4K CCDC9B NBEAL2 MUC16 DOCK6 SNCG CCT3 IKBKB MAN2C1 CCDC78 LIPT2 RCBTB2 ZNF562 TESMIN FAM193A KIAA0232 CAPRIN2 TTC23 MLXIPL ACADVL SHPRH DST IQCC SLC6A16 ZBED11 EPS15L1 INPP5J FKBP11 RSRC2 NECAB3 SLC35E2B LZTR1 CCDC93 ARFGAP2 GALK2 CTSF PAQR6 PPP2R3B PABPC1L ELL3 CNKSR1 CCDC120 GNPTG MROH1 KLHL17 CCNL2 RPS25 TCF7L2 ZNF324B CCDC77 FNBP4 MSH5 ZNF250 FOXRED1 BCL7A FAM216A FBXL8 ATL2 TMEM161B SPEG MPP3 EFHC1 JMJD7 OAZ1 ZNF84 PLA2G6 REPS2 ATP9B HES4 ZNF354B ARL6IP4 EMC9 NAT9 EME1 DLX1 OSBPL6 GGA1 CUL9 ZBTB37 ARHGEF2 BEND6 UCKL1 COG4 ANKRD36C CLK4 MUS81 NAIP LRRFIP1 SNX6 TRA2A NRBP2 SEC61A2 PTPRR SLC25A36 DPP7 TARBP1 RPS3 EGF ANO4 MTHFD2L CYP27B1 TXNL4A OSBPL7 DGAT1 GANC RBSN MTMR11 LSM12 SUN1 ZNF449 ARVCF MED27 MMS19 VPS13B MSANTD4 CIT PLEKHG2 CENATAC ADPRM ZNF721 VPS13C CHRNA9 RAD52 TMEM44 ZNF274 CBFA2T2 GRAMD4 ZNF304 VPS9D1 CYB5R5 FAM135A SPTLC3 EML2 MAST1 ZNF641 LY6G5B FCHSD1 ZNF691 H3-3A SH2D6 ZNF266 EVI5L COL7A1 DRC4 ARFGAP1 CES3 IL18R1 ACBD4 ZSWIM7 PIK3C2B ZNF30 CRAMP1 DNASE1 POLR1H ANKRD12 PRICKLE4 LTB4R2 CDK3 TROAP CUX1 GABBR1 FBLIM1 EZH1 ZSCAN26 LYSMD4 TM2D1 TAGLN SMARCD3 STPG1 KATNAL2 LAMA5 CARD8 LUC7L FGFR3 ZNF738 CATSPER2 TPM3 NISCH ACAP3 SAXO6 FAM13A SCMH1 HEXD POMGNT1 MTCP1 DHX15 MST1R KREMEN2 MYO18A ARSA ZBTB14 NICN1 NAA16 SCAI MITD1 ITPR3 UHRF2 CARD14 EIF4A2 DZIP1L SLC22A15 POLM USP53 ZNF692 NCF2 CLHC1 DNAJB14 YJU2B PTPRM PCDH7 ZKSCAN5 LRRC23 GPC2 L3MBTL1 TMEM63A SETD4 ATXN7L2 ALS2CL OBSCN CDCA7 ESAM ZNF10 ZNF529 ZKSCAN3 FBXO48 PLCB2 INTS11 PRDM15 LIN7B USP35 CCNL1 ATRX TANGO2 NFAT5 PARP9 ABCC2 SPINK13 PTPRU ZSCAN12 NDOR1 SLF1 GORAB PRPSAP2 WDR20 STK36 SLC38A6 LUC7L2 CSTF3 DIP2A MYSM1 NBPF3 ZER1 PADI1 KDM6A MKI67 HACE1 HPS4 CCDC150 PRDM10 ADGRD1 MAPKBP1 TUBG2 PRSS53 HERC2 RNF144B SUMO1 VCPKMT CLASRP ELMOD3 WDR27 ZNF532 FBXL15 DNAJB6 PTPN2 TUBGCP6 PCBP2 CDK10 DUSP1 FAM156B HDAC5 SPIN3 WDR53 WDR91 RRAGB IL15RA U2AF1L4 RHPN1 BNC2 HNRNPU ABCA7 HMGXB3 ATP8B4 ZNF107 TAOK2 PIDD1 NDUFV3 MED16 DGKQ PKD1 ZDHHC8 TSC2 SEC24C ARAP3 POLR2J3 RPSA TCF25 YWHAE HSF4 TLE6 GABRE TRIML2 SMG1 CCDC180 ZDBF2 PLEKHH1 FCSK RNF146 ZMYM5 TNFRSF25 RPL4 FRYL ZNF623 KMT2C FBF1 DCAF11 OGT TRAF5 CSPP1 ARHGEF39 ZNF232 HDAC10 ZNF251 KIZ NFIB FANCI ELMO3 PER2 MUTYH MTRF1 AP1G2 PTGES3L PIEZO1 HK2 LPIN3 RUFY3 SLC47A1 TYK2 CBARP FAM222B SLC39A13 DGKH NBR1 AMDHD2 ZNF268 ANXA8 RAB24 NT5C PNRC2 FAM111A METTL3 ZYG11A CLSTN1 XPOT MAT2A ZNF180 USP21 EME2 CCDC14 QTRT1 PARP3 ZFTA ZFP62 ATG16L2 RIMKLB DALRD3 GBA2 VWDE ENTPD4 HDAC6 CLK2 ATF4 ALPK1 ZDHHC17 EPHA5 SLC12A3 CCDC61 CCDC57 RHBDL1 ST13 SLC2A13 ZNF195 UPF3A SLC35D4 GAPDH CREBZF CTRL PKDCC CEP44 MYL6B ZCWPW1 PIF1 RANBP17 MEIS2 RGL3 RNF207 CROCC NKTR NXF1 PRPF39 CDKL5 ECHDC2 APBB3 COL16A1 RSRP1 LHX2 SFI1 ABCA5 GNE ICAM5 FHIP2B STAT2 COL4A4 TRAPPC14 RBM26 TTF2 MRNIP TIMCC SSH3 FUBP1 ZNF761 EEF1D FRS3 PI4KA SLC27A3 SLX4IP ADGRE2 CPEB1 ROGDI NFKBID MRPS6 HGH1 NCOA1 ACACA ZNF839 ZNF234 HSPA12A COX18 TOP3B

Column: mmc6.xlsx-M_vs_G1-GENE
Genes (827): LRRFIP1 ZNF232 IKBKB PCDH7 LAMA5 RAPGEF1 FASTK SEC61A2 CCT8 GCDH CA5B TARBP1 FBXO4 ADGRB2 ZNF738 FDPS CEP43 TOP3B PNRC2 MSLN BANP RPS2 MATCAP1 MKI67 FAM156B GRK5 CDKL3 HSD17B8 OCRL LZTS3 ANKRD13D SLC25A36 MORN1 RRP8 PIDD1 ADCY7 JMJD7 TBX3 VWDE SUPT20H ADA RNF146 THYN1 RGS12 ELF1 LAIR1 TSPYL2 HOOK3 HUWE1 FIGNL1 FAM222B CALML4 TBC1D23 RAB24 SREBF1 ZNF761 IFT88 SUN1 MAP3K3 OSBPL7 RTEL1 IQSEC2 PRELID1 ALS2CL TIMCC LAMC3 INPP5B BCL7A FBXO48 TRIM39 SETD4 ATL2 SFXN2 HOXB6 ANKZF1 FANCI NICN1 RBSN CYP27B1 ZNF691 LCORL RPL21 HSP90AB1 DLG4 AOC2 ADAMTSL5 AMZ2 PDPR DZIP1L MTHFSD STX16 ZKSCAN8 ECT2 FBXL15 SCMH1 ZNF142 ESAM SCML1 PRRC2C HDAC7 SSH3 STOML1 SGSM2 GAPDH FCHSD1 PXYLP1 SACK1A MAFG ARHGEF2 RAD52 ACACA APBA3 TMEM63A TRAPPC14 IL18R1 PRELID3A SNX6 FBXO43 PPP1R35 PPOX PLA2G6 HPS4 DPH7 ZCWPW1 GABRE CASP9 ANKRD12 TOM1L2 PNPLA3 AIG1 CCDC77 DGKQ RPS3 CSAD ST3GAL2 TRAF5 TRIM33 MAP3K15 NFKBID WDFY2 CREBZF TMC6 MTG1 EFCAB5 FOXN2 COL9A3 MTCP1 EML6 OGT RSRC2 ABCB6 LRSAM1 HOGA1 USO1 HINFP TFR2 ZKSCAN3 TMEM94 SLC2A8 RALGAPB SCAI INTS11 DNAAF8 KIAA0319 SLC25A45 SLC22A4 HDAC5 FGFR3 CEPT1 SFI1 MTMR3 ZNF30 JADE2 CLK1 ZNF41 EPS8L2 ASXL1 ZNF266 POLL GDPD5 MED24 PRPF39 LMNTD2 NRG4 RAP1GAP GPR153 ZNF425 RRP7A POMGNT1 MAP4K3 HERC2 RNF207 PTP4A2 CARD8 CEP135 IFT122 COL4A4 ZBED11 ZCCHC4 CSTF3 TJP2 LSM12 RILPL1 PAICS PARPBP DENND10 MAP3K10 DCAF4 PPP1R13B PHYKPL TROAP WDR90 NAT9 POLR2J3 PPP1R12C MGRN1 NBEAL2 TMEM44 ACBD4 RPL37 TSEN2 TUBGCP6 TBC1D19 ZNF202 SNCG ARHGAP23 NXPE3 DDR1 NUDT13 BMP1 TSACC UBE2D3 MPHOSPH9 MADD BTBD3 SLC16A5 DNAJB12 ADGRD1 TRA2A NAPB KDM6A METTL21A NXF1 HDAC6 OSBPL6 WDPCP MANBAL TRERF1 PRMT5 CHKB JDP2 PEX26 DTNB PGBD1 PRP4K FOXRED1 NKTR SELENOO HAGHL CPEB1 RSF1 LUC7L MAN2A2 TMEM107 PAPLN TLE1 TTLL5 TONSL FAM76A MUTYH PHKA2 TCF25 WDR27 PKDCC PRPF40A ACADVL NAA16 RASA4B ABCA5 RFC3 ZNF618 ODF2L MAP3K6 ITIH4 USP33 FRG1 RBM26 NPHP4 NADK CPAP RPTOR CNKSR1 ACOX3 DNAAF19 TLE6 MAST4 RFNG NPAS1 SH3BP2 INTS6 MSH5 ZNF706 MDM4 PARP9 EZH1 ZNF343 TXNL4A NFYA BCL6 SMARCD3 USP20 SMG1 DNAJB6 CNTLN PTPRR H6PD RBM5 TANGO2 ATXN2L GALK2 USP45 TBCEL UBE2V1 MAMLD1 TMEM161B EEF1D CES3 CLK2 LAMTOR3 IL15RA C11orf24 ACOT11 ANKRD33B ODR4 HEG1 FBXL8 KHDC4 PACRGL RUFY3 OMA1 SOCS4 ABCC2 ECHDC2 EPB41L1 SLC68A1 BCAS3 ZNF205 ACAD11 LYSMD1 MBNL2 DYNC2I1 NISCH NECAB3 CDH24 ARHGEF39 PAQR5 FKBP11 PHF8 CEP44 KMT2C CCDC82 RORC ZBTB14 SLC47A1 DHDDS DAGLA INSR METTL3 TRNT1 ATG14 VPS9D1 EML3 OCEL1 CDK10 TTF2 DCLRE1B BRD10 PLEKHA7 TULP3 ZNF75D PPP6R2 COBL XRRA1 NGLY1 NHSL1 CCDC14 RAPGEF2 DEF8 KLHL13 TEAD2 ZNF449 MGAT5B PPP2R3B CD46 PRICKLE4 ST7L MROH1 ZSCAN5A SYNRG RHBDD1 ZNF140 HSPA12A KANK2 DLX1 DPY19L3 ZNF510 GALE RPS3A MST1R ANKRD29 ZFYVE19 ARHGEF40 IGSF9 HES4 PLEKHG5 DEDD2 RPP14 RPL4 TSC2 ABCA7 ORMDL1 KIAA0232 KCNC4 ARHGEF9 ZNF518A SS18L1 TMEM254 CCNL1 LUC7L2 GLYCTK LZTR1 SLC24A1 GTPBP1 DCAF17 CCNL2 CFAP119 CENATAC ZNF749 KRIT1 USP53 RAP2C NAPEPLD ATAD1 TMEM218 PLEKHA6 CLTCL1 ZDHHC23 CBFA2T2 SVIL ARFGAP1 TIAL1 ATXN7L2 DPP7 NF1 STRADA SPIRE2 EIF4A2 SLC38A7 ZNF248 PRSS53 ZBED5 EPS15L1 CBARP ILF3 NR6A1 VPS13B CREM SCYL2 RIMS1 VPS13C TTC31 PAQR6 SLC12A3 CLASRP VIPR2 MYL6B TUBG2 CCDC57 IL7R ANO8 CALCOCO1 LRP8 AP1G2 MMS19 MAT2A ATG16L2 APC CUL9 ZNF324B CPNE7 FMNL2 ZC3H4 FNBP4 GPCPD1 DRC4 ZDBF2 HIPK3 EIF2S2 PKD1 KAZALD1 PEX11G SLC48A1 TXLNG ATXN2 CDK3 WDR11 NFIB SIDT2 COPS5 SYPL2 PHF20L1 SPINK13 ZSCAN32 WHRN RPS6KL1 IQCK IDUA SPTLC3 ZNF195 SLC27A3 ADARB1 WDR3 WDR37 ZNF875 CELSR3 GNPTG CHD2 FUBP1 HK2 IL1R1 CDCA7 MUS81 OSBPL5 HMGXB3 GRAMD4 NFKB2 ZNF121 CEP162 PIKFYVE HDAC10 EYA4 ZNF26 ZBTB37 PKP4 ZNF559 ALS2 NOL4L CSMD1 MXD3 PTMA SNAP25 GPATCH8 DCAF16 ERMARD DTWD1 SH2D6 SLCO1B3 BNC2 PRKRIP1 FAM193B MPPE1 IL17RB MIB2 CFL1 TOX2 DNMT3A RGL3 DNAJB14 FANK1 FAM13A CROCC DALRD3 PWWP2A LIMA1 IQCB1 ZNF611 STAT2 NBR1 ZSWIM7 TEPSIN EML2 SHPRH SPIN3 DBF4B ATG2B BMAL2 IFT172 TELO2 ZCCHC8 PRMT7 MRPS6 DCUN1D2 NBPF3 RSRP1 ENTPD4 ZNF250 PLEKHH1 FBF1 RPL7L1 PAXX SPEG MEGF6 OGDHL SETD7 TRIM66 AASDH P2RX4 PCNT BRD8 ZNF529 ZSCAN16 TYK2 QTRT1 NEDD4L POGK SETD1B OAZ1 TOMM40 ARSK TYMP CLSTN1 ZNF207 SLC35E2B ZNF527 CUX1 RIMKLB PARP6 EDRF1 ZMAT3 MUC16 OBSCN CCDC120 TTC14 TEP1 VRK3 PHYHD1 MPND SLC26A6 SYCP2 CDKAL1 EGFL8 RBFOX2 R3HCC1L POLG ATP13A1 CCDC93 ZFAND1 LRRC23 ZNF35 ADCK5 USP35 FRMD6 NFKBIZ RHPN1 ME3 MIPOL1 TAOK2 ADAMTS10 PI4KA ITPR3 ZDHHC8 CHRNA9 HNRNPU BICDL1 BECN1 GPC5 DDX60L MYSM1 MTMR11 ZSCAN30 GORAB ARL6IP4 ALDOA SETD6 NAA60 UHRF2 RNF44 TPR NOD1 WNK2 RAD54L L3MBTL1 IQGAP3 CNTRL CTC1 PHB1 ZBTB34 C5orf24 PPM1K SRPK2 DONSON RAP1A GAA NCOA7 EFHD2 MOK TBL1X CNTNAP4 COL7A1 HEXIM2 MITD1 ATE1 MROH6 EXOC1 PORCN PALB2 ZNF180 TRABD HYAL3 PARG CCNT2 EGF ZNF888 CCDC24 CRTC1 GTF3C1 MORC4 CLEC16A LIME1 UCKL1 INPP5J ROGDI LRRC37B NDOR1 ZNF692 MIER1 RAD54B PAN2 PIEZO1 FASTKD4 TNPO2 CFAP410 PTGES3L ZSCAN20 RCBTB2 TRADD MEGF8 MRPL3 LMBR1L CHTF18 SEC14L4 FGFR4 GSDMD H3-3A ZNF283 SFXN5 CENPE TBC1D8 PCBP2 SUPT5H PLEKHM1 SLC26A11 CPS1 MINK1 CDK12 ATF1 KLHL17 EIF4B ENOSF1 MAN2C1 HSF4 OPLAH WHR1 ZNF783 PYROXD2 SEC24C ARHGEF10L CLDND2 RBM6 MICALL2 ANXA8 USP21 MARF1 ELMOD3 CAPRIN2 CDC42 HMMR LRRC37A3 MPP3 STYXL1 PAM16 NRBP2 NFAT5 PSTK HECTD4 RPSA MTRF1 PLEKHG2 SGSH RRAGB NDUFC1 SREK1 COL25A1 SETDB2 NMRK1 ANKS3 ZFP62 FAM13B STK36 PICK1 PLAGL1 NR2C2AP MIA2 CDKL5 MRTFA VPS54 PRDM10 FBXW8 CCDC150 LPIN3 YJU2B FCSK ZNF721 LTN1 FANCA ARMC5 OTUD3 ZFAND4 VARS2 STAU2 MRNIP SLC22A15 GREB1L SSH2 TPM3 CCDC88B KLHL35

Column: mmc7.xlsx-Aurora-A_inhibition_MLN8237-GENE
Genes (171): ZNF605 RICTOR TMEM230 SIPA1L2 HAP1 ZNF521 APBB2 ZNF557 ATOSA IFFO1 CLCN5 PRELID3A COL4A5 VAV1 TMEM218 LONRF3 PABPC4L AFF3 COA1 CBX1 PLXNA3 NPHP4 PTAR1 SLC47A1 UBR4 RUFY3 ELMO2 PKD1 TTC31 USF3 ST3GAL3 TMEM266 GSTO2 ZSWIM9 PLCD1 RERE PHYKPL ACADVL REEP2 NRBP2 FAM151B GRK3 ZNF570 ZNF26 BICD1 MGAT5 ZNF516 HLA-DMB ARHGEF16 SNAPC3 RHBDL3 PIK3CD DOK1 CROCC TET2 CD70 VPS13B ZNF512B ATL2 PTOV1 ZFP69 DENND2B TFAP2A IRF1 MTFR2 RHPN1 POU6F1 IRAK4 NRCAM PRXL2B CYB5R5 KAZALD1 CARMIL1 ATL1 TMCO6 ADGRB2 GIN1 NQO2 RIGI DENND3 EEF1A1 CEP44 ZNF250 MTCL1 ZNF692 ZSCAN32 HOXA3 ZNF12 SLC35E2B PLEKHA7 LRRFIP1 HERC1 WHRN DCUN1D4 VASH2 MAP9 PIH1D1 MED12L PLAC1 NEURL4 DLX1 NAV1 SYNE2 GALNT6 PFN1 CADPS2 VAMP1 XRRA1 CCSER2 GPR153 CS LRRC37A BRCA1 PCBP3 RNF217 CEP295 ZNF81 ZBTB25 MDP1 CYP2R1 MGAT5B TCTN1 ACAD10 TMED3 COL25A1 C2CD3 C21orf58 FOXN4 ZNF35 GREB1 ABCB8 B4GALNT1 THAP8 SSH3 CBARP CCDC15 IQCK KMT2E NOS1AP IQCB1 SHANK3 ADPRM MAMSTR FBXW7 MPPE1 PTPDC1 DAGLA PHF7 CLDND1 WDR53 SLC25A35 THEM4 KLRG1 ZFP14 EML5 TMUB2 WDR27 CACNA1H ZNF18 TLN2 SFI1 WFS1 RRBP1 ACACB SETD4 RPL18A AIFM2 KRABD4 ZSCAN20 SULT1A4 SPHK2

Column: mmc7.xlsx-SRSF1-GENE
Genes (1543): SPRED2 TMEM218 KIF1B OSBPL1A CCDC88A CTNNB1 PPP1R12A UBR3 SUCO PUM1 SFI1 MEGF8 PRKAB2 PPP2R5B EXOSC8 BAZ2B NFIX CPNE1 NKTR WAPL ESPL1 AASDH ZNF106 DBNL MYO9A ALAS1 SLC36A4 TBX2 INTS2 PALS1 TSC22D1 CFAP36 BRD10 RWDD2A SLC12A2 PIGW RNF157 TMCC1 WDR26 PI4KA FGFR3 DSTYK SYK FER CROCC TAF5 ZNF189 TNRC6A OGDH NHERF2 NLE1 CCDC125 DTX3 INF2 RNF128 LDHC FRA10AC1 MDC1 TBX3 DMAC2L RELL2 PACSIN3 TMEM53 PIP4P1 EXO1 CENPC ENKD1 KDM8 FANCD2 SLC67A2 RASL11A ZSWIM7 MTMR12 FIP1L1 ACADM PCNX3 GAPVD1 HTATSF1 UPP1 SIM2 FOXRED2 CAMTA1 MMS22L LTO1 TRRAP SLC25A26 TEDC2 ZSCAN32 PCNT ZNF74 SLC25A10 LRRC37A FBXO44 ZNF708 NICN1 JOSD2 RBPJ ZNF620 RABGAP1L MTMR14 CUTC CUEDC1 PIGT MORC4 LHX4 PML ZBTB34 MEIS2 NAB1 PPP1R13L REPIN1 FKBP7 CIZ1 DPYSL4 ZNF23 EVC SSH3 HDAC10 KAT6B PWWP2A RHOT2 RNF215 PSAP DCAF10 SDCCAG8 FAM221A SOCS7 DENND5A USF3 DONSON OGFOD2 CYBC1 MOSPD1 STOX2 EIF4E2 NSD3 KMT2D UBN2 LSM14A GMEB1 TMEM185A SIX4 TARBP1 DBF4B TECPR1 THAP6 STRADA SMPDL3A IGFLR1 SLC26A6 TBC1D5 IFT88 ATE1 RAB34 PRPF18 ZNF45 KIAA1191 TASOR2 RBM26 BRSK2 INO80C MYO6 TMEM126B CTTN KRABD3 IQGAP3 MAP3K3 ACOT9 LYN KIF13A RAP2C DHRS13 ST6GALNAC6 TM2D1 SBF1 EEF2KMT CPEB4 YEATS2 BBX CHEK1 FANCA TUT7 RSPRY1 BAHCC1 TP53INP2 AURKB FRS2 PCNP MAP3K9 MYCBP2 AUTS2 ACADVL KDM4C TRMT1 SRSF12 QTRT2 PPOX CRY1 PLXNB2 SS18 STK16 MTARC2 EPN2 FBXL8 DCAF17 RAB40B RFC1 TNRC6B ZSCAN30 MAP4K5 ATRX IFI27L1 PARG PHF3 BTN2A2 HMGN3 ZSCAN5A SHPRH SLC35B3 TNRC6C MAD1L1 DENND4C ZKSCAN8 DNAJC4 CEP164 PLD3 PPP6R3 DZIP1 FAM171A1 SEC31B RARG UPF1 PIP5K1B MYNN TRIP12 ANKIB1 RPL41 CEP89 HSCB ZNF688 MED13 TCERG1 OXR1 NCOA3 MPND TRIM26 VPS37C WDR90 ATP8A1 CABYR TMEM179B GNB5 MFAP3 CHPF2 NFYA LYSMD1 CFAP298 RPGR NFIC POT1 ARHGAP12 AGAP3 ZNF3 OCRL MAST2 TPGS2 TTC23 EHMT1 NAGK DCAF4 TET2 ZNF691 AMDHD2 CDK10 ARHGEF25 TEX30 PPM1N TAF1C PLEKHA1 SMC5 COQ8B DCLRE1C ZNF165 CASP8 COL4A6 POMGNT1 STK25 DFFB ZMYND8 GLT8D1 ENTPD4 WARS1 RUFY3 RNF170 ZNF75D CDC42SE2 ELMOD3 MPP2 SLC68A1 MAP4K4 RPS28 METTL22 TBC1D10B PCBP2 RFC3 FBF1 CHD1 BID PAN2 DMTF1 POLR2E ADA NKAPD1 KIAA1958 RARA ZMYM3 INVS NPIPA7 MCRIP2 GTF2IRD1 FGFR4 ZNF641 MFSD8 TBC1D31 C21orf58 SGSH BCS1L TDP1 MPDZ CLMN CTSL TRPT1 KLHL7 PEX26 PEX5 MKNK2 CCDC91 DESI1 DENND4A BRD8 TMPO ABI1 TRIM8 ZSWIM6 APBB2 DHRS12 AOPEP LRIG2 KMT5C USP19 NUP62CL ATPAF2 RASAL2 NCOA7 TMEM170B SMYD5 ATP9B SPNS1 AP2M1 PVR CAND2 GANC ENTPD6 ERC1 WIZ KCTD17 INPP5J UBE2I ABCB6 ASPH SIK3 PRORP MON1A GEMIN8 LUC7L ATG12 BAX MMS19 HECTD1 USP8 RDM1 RAPGEF2 ZNF511 MTCL1 SNX15 PLPPR2 NIPA2 TOP6BL ATAT1 PDLIM4 EYA4 CRISPLD1 FHIP1B SCRIB FIGN TATDN1 INPP4A INPPL1 LRRCC1 NUMA1 PHTF1 TMEM129 ARHGAP33 PLXNA3 GALNT7 KATNIP TOX2 SLC38A10 ELMO2 CLCN6 CDC25C ANKRD13D APBB3 PTPN21 CARD10 R3HCC1L IFT27 INTS9 MBNL1 CXXC5 QRICH2 RBM41 HMGXB4 TCTN1 ENOPH1 SPTAN1 PPM1A DMXL2 NR2C1 NADSYN1 CCDC136 ARB2A U2AF1L4 CENATAC UEVLD ZNF286A TBC1D23 HPS5 POLR3GL REEP2 QTMAN REV3L WNK1 EPB41L3 RAB9A MITF CARD8 MAP3K10 ATXN2L ADGRL2 NRBP2 PACRGL C1orf159 IFNLR1 FBXW2 VIPR1 ZFYVE27 ZGRF1 DPH7 EIF2AK2 ZDHHC16 RCCD1 DTNB RCBTB1 SCMH1 PIGA CTC1 CEP152 POC5 RBM5 CSPP1 ESYT1 LMX1B ZNF260 TMEM25 MEIS1 BORCS8 NEK1 NAAA KIF2A SNAPC3 USP25 WHRN SPPL2B BBS9 ADNP FIGNL1 DLG1 FMNL2 CCDC18 SMARCA1 ADAP2 NFYC ZNF821 KHDC4 LMBR1L PAM DGKE CENPE IREB2 NUP85 GCN1 DOCK3 PPP1R21 AKAP11 RCE1 NEDD4 METTL25B GPX8 RRP8 MATCAP1 NCOR2 TSLIG2 FBN2 TSLIG1 SH3BP2 RBM15 SLC29A1 CAPRIN2 CDC14B GNB1 ITGA7 NUSAP1 ZNF514 ZNF516 ILDR2 UBR4 FN1 NHLRC3 FAM20C LARP4B FREM2 MCM8 ARID5A MAN2B2 LRIG1 COASY SLC24A1 USP4 PGAP1 MFGE8 BOLA1 KLHL42 SOS1 SLC4A7 HMGN1 ERCC2 BORA KLRG2 TC2N HTT BIN1 BOC PRMT3 TTC13 BOLA3 ZNF607 ATP2C1 MARCHF3 CCDC112 MTMR4 POLM MIDN DOP1A DENND3 NINL PHC3 ALX1 SLC30A7 RBM10 DAG1 MTMR3 AVL9 GGCX KIF23 FUBP1 ATP7B ELP1 BBS1 PHYKPL OSBPL3 MTERF4 CDCA7L SMAD4 TMEM11 PARP11 CDKN2B GAK TIRAP AARS2 XRCC4 PGAP3 ZNF621 VPS8 SNX25 ZNF689 WDR62 TTC31 SLC46A1 NPRL3 SEMA4F STARD4 ACTR3B CELF1 ARFIP1 CACNA2D3 EDEM1 UBTF XRRA1 STAU1 GAA MPHOSPH9 IKBKG DNAJB4 SCML2 SGSM2 DMKN SMPD4 ZNF394 ZMYND11 PLSCR1 CES3 ABI2 CNNM2 SLC39A7 HEMK1 CIAO2A KDM6A HSD17B14 ZDHHC20 KDM5A C20orf96 LSM1 RPAIN DLL3 CSNK1G3 GBX2 ZBTB8A DCAF11 ATP11C SYPL2 RHOBTB1 CENPV ZNF397 STAG2 KTN1 ATXN7L2 NAPRT NPHP3 DHX30 ZNF445 MTFR1L TRMU SLC9A8 ZNF557 GPSM1 HDAC7 DSN1 PLAGL1 MED12 STAT6 NCOR1 TRAF3 AP3M2 AP3M1 PTBP2 ENSA ABHD14A TRIM16 NDUFS1 RECQL5 MELK VAMP4 NUBP2 RBSN ZNF512 AP1G1 INO80E ITGB3BP CCP110 CCDC82 MPPE1 AIRIM ASB1 SUPT3H LCMT1 SLC41A1 ALDH16A1 CDR2 ACACA AZIN1 RHPN1 CHKB UBAP2 AMMECR1L NF2 ZNF646 ZNF692 RPRD2 TCF19 SLC26A11 APAF1 RMP64 FLAD1 PLXND1 VPS50 R3HDM1 PBX3 RFFL FAM13A ATP11A TEAD1 TANC1 TASOR ZNF317 CCDC138 SCPEP1 ZNF638 SCAMP3 ANKRD9 MAX PPP1R12B ENY2 GATB MICAL3 UBXN2B GAS6 TLE1 PIGF UBXN11 PELI3 RBM12B TRAIP ZNF268 WASF3 MFSD12 PCK2 BTBD7 AFMID CCT8 RILPL1 GOLGA2 CENPT ZUP1 DNAJC5 ANKRD37 PIKFYVE PBRM1 PASK CASKIN1 DUS4L ZNF721 VPS13B RBFOX2 DMPK UNC5C ZC3H4 C5orf63 FHIP2A PTPRS FBRSL1 SLC12A6 PCMTD1 BTD ZSCAN12 NID2 SCML1 ODF2L FNBP4 CFLAR CCHCR1 CEP192 WASHC1 ACAD8 SLC39A4 LTBP1 PLRG1 VASH2 THTPA HDAC6 ROBO1 CEP250 FBXL4 DENND1A SSH1 GXYLT2 PARP6 MADD SMAD5 CRYZ EIF5A2 ZNF480 RAB36 KIRREL1 HERC1 PRKAR1A TEAD2 C9orf85 ZSCAN16 PHF8 ST3GAL6 MIA3 PPARA CLN5 SETD5 PPIL2 GGA3 YAP1 PPP1R1A EFCAB14 CDC7 TRAPPC6A TENT2 ADD3 ENO2 ABHD18 RNF214 SSH2 TBC1D16 SGF29 DACT1 MORN1 AXIN2 GNE SMG7 ARHGEF2 MOCOS SYDE2 WNK2 REEP4 MSTO1 RAD52 ATG4D DTX2 STK17A TPD52L1 PPP2R3C NCOA1 CHN1 SERAC1 POLL TBCD DAP3 SEPTIN3 RBM42 LYST PTPRA ZNF512B TRAPPC14 ATXN3 IPO8 SOCS4 FAM199X RC3H2 ITPRID2 THEMIS2 CCDC150 NFATC4 MSH5 ZBED3 PABIR2 UVSSA UBE3A SMARCD1 ZFX URI1 CEP70 ASAP2 ADGRB2 PFAS PKD1 NAP1L4 CCDC66 XRCC3 C9orf72 DST ZBED11 EFCAB11 NR2C2 HIPK3 UQCRB POC1A NPIPB13 CIT MCOLN3 C17orf75 ZNF267 ARHGEF11 RAB11FIP3 ZNF536 CCDC32 ALG13 RIMKLB CENPX FAM135A HLA-DMB N4BP2 NUDT14 MAPKBP1 ZNF780A FAN1 PRMT2 WDFY3 YDJC SNTA1 DIS3L2 TMEM143 TIAL1 COMMD5 SPATS2L TSPAN17 ALS2 KAT2B BOD1L1 CACNB3 ZNF197 KREMEN1 PACS2 IRF3 ZNF280B ELMOD1 BECN1 KIF2C PPFIA1 FAM219A PCED1A ZCCHC14 PCMTD2 USP54 HEXIM2 PLAG1 RBCK1 GOLT1B AKT2 FANCM SMIM30 BTRC ZNF81 SEPTIN7 ZC3H14 FOXN3 POLR3F GAB1 PLPP1 CDK16 TRPC1 PARL TOP3A PCNX4 ARSK ZNF232 PCNX2 DDHD1 CNOT8 SEMA4G ZNF215 ST6GALNAC4 PRRC2B KIF21A HOXA3 FBXW8 WDTC1 POGLUT1 PHF1 TRMT61B HERC5 UROS CUL9 ANGEL2 MTRR RLIM R3HDM2 MBNL2 CARM1 VEZT ENOSF1 BAZ2A ZFAND6 SYNE2 FBXL6 DOCK7 HOXB9 ENTR1 PPP3CC GPBP1 BOD1 C2orf15 NETO2 PRRC2C POC1B WHR1 SLC66A1 AKAP9 GRB10 COA1 USP53 RFX2 LIX1L TMED4 OS9 PCM1 STAG1 AP1G2 PLCH1 SLC35F2 GNAS TNPO2 LMLN FLNA HNRNPH3 EPS15L1 UNKL BCKDK LONRF1 PRSS12 ACSS1 CD46 LSM14B GALK2 PRPF39 YLPM1 ST3GAL3 ANKHD1 PDIK1L SKIC8 RBM6 HIRIP3 ATG2B HM13 POLG2 TUBD1 FAM185A PPP3CB P2RX4 MEF2D FKRP ASAP3 RC3H1 MCM9 ENTREP3 DRC8 OXLD1 POLR2J NISCH ZCCHC10 NDUFV3 CDK13 LRRC37A3 HECTD4 EXOSC2 NEURL4 ATP13A2 TMEM175 ZNF142 ZFYVE19 ARHGAP27 KDM1B WDR53 DNAH14 PGM3 ZMIZ2 GLYR1 VSIG10 GOLGA4 PHKA2 SEC24B G3BP1 PRKAA1 MIS12 PLEKHG2 PTPN23 HSF2 ZNF226 BPTF LARS1 IFT20 FAM13B GPR137 APEH DNM1L MFF ANKRD10 LPCAT4 TOP3B CCDC77 DNMT3A RNF146 EYA2 CENPO MYO5A ATXN7 CHDH SETD6 ANK2 DOLPP1 DCUN1D2 TPM3 SLC25A19 MARK1 SRSF10 SH3PXD2A TMEM259 NDRG4 ACLY ZNF200 ZNF786 MKS1 SLC9D1 IKBIP SCLY RAB11FIP5 NBEA ABCD4 DEPDC1B ZNF324B STAU2 SIPA1L2 EWSR1 TMEM170A STRIP2 ATPSCKMT TTPAL GYG2 MYEF2 PPIL3 ZNF280D BBIP1 FADS3 PI4KB SAMD4B TRIOBP NDUFC1 CDC16 RAD51D VARS2 C19orf44 PRKD1 MGA PTER DEDD2 LARP1B FAM193B GLRB P4HA2 GK5 BAZ1A HNRNPH1 LRRC20 SPAG9 KLC1 EDC3 DICER1 LSM12 ZBTB18 TJP2 KLHL17 FBXO25 PHF14 MTIF2 ZMIZ1 MARK3 DPY19L4 ZNF711 IP6K1 SNX5 HUWE1 UGGT2 NT5C3A ZNF654 HIGD1A CEP131 DCAF16 PARD3 NFRKB PPIP5K2 TMCO6 TANK SCOC CABIN1 NEXN PTPMT1 HTRA2 RSRP1 RPS6KL1 TELO2 USP15 SLC9B2 CDPF1 TMEM120A MMUT TMEM168 AFDN SART3 FCHSD1 PNKP GIN1 FASTK PPP1R35 CDK5RAP3 ITSN2 CKAP2 PICALM POGZ MATCAP2 HDX ADGRL1 CTH RNF185 KRIT1 PHLDB1 ZKSCAN3 TMUB2 RIN3 MTA1 OSBPL6 USF2 PIGQ PTGR2 KAT6A SH2B1 MPI STAT2 MACF1 VASH1 OMA1 KIAA0586 SEPHS1 PIGP MARCHF7 CREBBP NOL8 DDIAS MYO5B ASPSCR1 ASL ZNF195 RPS6KC1 GPS1 HOXC6 LYRM1 SMAD2 YIF1A MRM3 SUGCT RASGEF1B ARHGEF40 ZNF263 MSANTD2 ZFAND5 SYNRG ARMCX3 NBEAL2 ITGA6 APEX2 KLHL23 SNX29 PXK FOXN2 SLIT2 C2CD3 POGK TRIM65 PEF1 CHCHD7 PHYHD1 PCDH7 ESYT2 CENPL PLD1 PRDM4 CEP83 PKDCC ARFIP2 EP400 METTL6 MATK CCNG2 GLCE SENP7 IST1 ECT2 RECQL4 SKA2 FAHD2A CAMK2G LRRC57 EYA3 DEMA1 CHRNA5 GALNT6 GPBP1L1 STEAP1B LCORL BTN3A1 RRP1 ARRB2 CENPI CEP162 SLC38A3 PPM1K YBX3 PUS1 AFAP1L1 TGDS SPAG1 CAPN7 IRF2BP2 PATJ KMT2A IKBKB RHOT1 LAMP2 TTI2 SDC4 MTX3 NRCAM TAF1D UNK TTLL7 STAMBPL1 RPL7 PTPDC1 DBR1 IFT122 METTL8 GMNN REV1 ANP32A CPLANE2 NAXD ACSF2 FBXO38 CBFA2T2 PTGES3 ZFTA RACGAP1 SLC35D4 MTF2 ZNF518A FZD3 NADK NECAB3 URB1 SPG11 HAUS4 VIPAS39 TAX1BP1 P3H4 AP5Z1 TKFC FNDC4 ARL4A CNPY3 VCAN ALAD CEP290 MPP3 GUSB FAM219B GSTM3 CLK1 CHD3 ZBTB46 DDAH2 PGAP2 COMMD4 PLEC SLC38A9 GPRASP2 HSPA14 RNF220 ALDH6A1 LZTS3 FKTN TMEM260 RIF1 TMEM177 CAMSAP2 JMJD8 KIF18A TBCEL ARVCF PLEKHA7 PBXIP1 CPLANE1 CNTRL ADPRM DENND10 IMMP1L ZNF101 DNAJB12 TFDP1 DBT SWI5 HPS3 FHOD3 DCTD GFM2 ZBTB25 BRCA1 SPIDR FAXC ANO8 TRIM28 LARS2 USP35 IFNAR2 MED12L AHI1 ELP2 IGSF3 RIC1 FMNL3 GRIPAP1 UQCRH PTPRG COQ4 NUBP1 TPTE2 KLHDC10 MYO1B NEU3 ODF2 PNISR ZNF146 DNASE1L1 CHD9 CRAMP1 BRD9 RPUSD1 CZIB SH3KBP1 EIF2D TMTC1 TMEM8B APLP2 DIAPH3 USP45 DENND11 STK39 TUFT1 PRSS16 PCLAF HYCC1 LRIF1 FAM120C DCLRE1B OCEL1 MLX SNX14 TET1 BBS4 EXOC1 TRIM24 ANKS1A LARGE1 ARRB1 PKP4 TENT5A ZNF618 STIL PLCD3 FANCG MAGI3 HEG1 LOXL3 TEPSIN ZSCAN23 RPSA JPH1 RTN2 TRMT2B ZNF714 CAMKMT CCDC142 CALU LCA5 ZSCAN26 NOTCH3 CC2D1B ETHE1 YIPF1 PPFIBP1 TBCK OPA1 DENND1B POLB TSNARE1 STARD5 MBD1 C19orf47 NFATC2IP CNOT7 IP6K2 CYLD PIGN MTMR2 MTCP1 RAVER2 CDS1 HPS4 SUPT20H ARHGAP44 ERI2 CCNE1 PACSIN2 EPB41L1 DSC2 ELK1 PPRC1 BIRC6 UIMC1 PDE3B NRDE2 TARS2 BCOR FYN MINDY1 SAXO6 NUP88 ATG16L1 TMEM267 ENTPD5 STXBP5 ATG2A ZFAND1 MTO1 FAM120B NR1H3 ANTKMT FHL1 WASHC4 EVI5 EFHC1 LZTR1 ZNF615 TESC CTDP1 UNC13B TSPAN12 ATG5 TRIM68 ANAPC16
